Paper: PMC10157232
Source: Rummagene, which extracts columns of genes from supplementary tables. Genes are given as human symbols even where the study used another organism, and not in the table's order.

Column: Table1.DOCX-0-gene
Caption: Click here for additional data file
Genes (46): SNCA RELA ATM HSPA5 KRAS CAMKK2 PRKAA2 PPARA EPAS1 ULK1 FGF21 EZH2 NNMT ZEB1 SUV39H1 ADIPOQ HMGB1 TP53 LONP1 TERT MDM2 JUN PTEN MTOR PARP1 SREBF1 RIPK1 GSK3B PPARG HMOX1 MAPK3 STAT3 AR HIF1A PRKAA1 MAPK1 NFE2L2 XBP1 MMP13 ELAVL1 CREB1 ASNS VEGFA HNF4A MAPK8 HIC1

Column: Table1.DOCX-0-gene_1
Caption: Click here for additional data file
Genes (45): LPIN1 SMAD7 FOXO4 HSF1 MYCN USP11 G6PD CS FBXW7 USP7 IDH2 EGFR CDH1 DDIT3 PARK7 ATF4 HRAS TFAM ATG5 IL6 ATF2 CDKN2A ATG7 PPARD PTGS2 CAV1 SLC2A1 ATF3 RPTOR TLR4 VDR PML AURKA TGFB1 NOX4 YAP1 TIMP1 CDKN1A FZD7 STK11 KLF2 NDRG1 SRC BECN1 RB1

Column: Table1.DOCX-0-gene_2
Caption: Click here for additional data file
Genes (43): GPX4 HELLS IL1B AKR1C1 PGD MEF2C SP1 PDK4 MAPKAP1 DLD DCAF7 SOCS1 PPP1R13L TP63 EGR1 PARP2 GABARAPL1 NEDD4 NQO1 MAPK14 FH CD44 FLT3 PRDX1 PIK3CA CYBB NR1D1 VCP RICTOR ACSL3 ATG3 SOX2 MFN2 NOX1 BRD4 CPEB1 NCOA3 NRAS P4HB MAP1LC3A MAPK9 YTHDC2 RPL8

Column: Table1.DOCX-0-gene_3
Caption: Click here for additional data file
Genes (40): AQP3 PRDX6 VDAC2 ETV4 HBA1 SREBF2 AGPS BRD3 BRD7 SMG9 HSPB1 METTL14 SENP1 LCN2 NR1D2 RRM2 KEAP1 KIF20A TSC22D3 MYB TRIB3 NR4A1 KDM4A CCDC6 IFNG SQSTM1 ZFP36 ACO1 UBC NR5A2 PGRMC1 MLST8 MTDH PARP16 SETD1B FNDC5 ARF6 SLC7A5 KDM6B EIF2S1
